Paper: PMC11683280
Gene lists read by software from the paper's tables and supplementary files (Rummagene). Names were converted to human gene symbols, whatever the organism studied; row order is not kept.

Column: mmc3.xlsx-Table_S3-Table_S3_The_genes_with_elevated_expression_level_in_cancer_tissues
Genes (241): AICDA, AIRE, ALAS2, ALG1L2, ALPG, AMBN, AMELX, ANKRD34B, ASB4, ASCL3, ASCL4, ATP23, AVPR1B, AZU1, BPIFB3, C13orf42, C17orf78, C19orf85, C20orf204, CALHM3, CAPN14, CCDC194, CCL25, CDH15, CER1, CGB2, CGB3, CGB5, CGB8, CHRNA6, CHRNA9, CHRND, CIB3, CIST1, CLDN17, CLDN22, CLPSL2, CNPY1, CNR2, CRLF2, CRYBA4, CRYGB, CT45A7, CYP2A13, DEFA1B, DEFB103B, DEFB126, DEFB4A, DEFB4B, DMRTA2, DNMT3L, DPRX, DRD4, DRGX, ERAS, ERVFRD-1, ERVV-1, ERVV-2, FCRLB, FFAR1, FGF23, FGF3, FGF4, FOXB1, FOXD3, FOXE3, FOXI3, GBX2, GFY, GHRH, GJA10, GLYATL3, GNAT3, GPR119, GPR50, GPR78, GPRC6A, GSX1, GSX2, H1-5, H2AC14, H2AC16, H2AC21, H2AC4, H2BC10, H2BC13, H2BC14, H3C11, H3C12, H3C2, H3C7, H3Y1, H4C1, H4C13, H4C6, HBD, HBE1, HBG1, HEPHL1, HES3, HES5, HLA-G, HMX1, HOXB1, HOXC12, HRNR, HTR3A, HTR3E, IDI2, IFNE, IL12B, IL20, IL24, IL36A, IMPG2, INSL4, ITIH6, KERA, KLF14, KRT40, KRT76, KRT84, KRTAP19-1, KRTAP2-3, KRTAP3-1, KRTAP5-4, LACRT, LCN1, LCN8, LGALS13, LIM2, LOC128031832, LOC128031834, LOC128031835, LOC128071544, LOC128092247, LOC128092253, LRRC14B, LY6G6F-LY6G6D, LY6L, MAGEA9, MATN1, MBD3L2, MIURF, MIXL1, MLN, MOG, MRGPRX3, MTNR1B, MUC21, MYH4, NANOGNB, NANOGP8, NEUROG1, NEUROG3, NHLH1, NIBAN3, NKX1-2, NKX2-5, NPFF, NPS, NPSR1, NPY4R2, NTSR1, ODAPH, OPTC, OR1L8, OR1N1, OR2A4, OR2B6, OR7D4, OTOP3, OTOR, OTP, PADI3, PAQR3, PATE4, PF4V1, PHOX2A, POU4F3, PPEF2, PRAMEF15, PRB4, PRCD, PRLH, PRR32, PRSS33, PRSS56, PRSS57, PSG1, PSG5, PSG8, PSG9, PSKH2, PTCHD4, QRFPR, R3HDML, RFPL4AL1, ROBO3, RTL1, RTL4, RTP2, S100Z, SCGB1C1, SCGB1C2, SCRT2, SCYGR4, SEMG2, SIX6, SLC35D3, SLC6A3, SMR3A, SP9, SPAG11B, SPIC, SPINK14, SPINK6, SPINT3, SPNS3, TBXT, TH, TLX2, TLX3, TMPRSS11A, TRIM43, TRIM43B, TRIM48, TRIM51, TRPM5, TSPO2, UCP1, UPK2, VGLL2, VPS28, VSX2, ZBTB12, ZNF157, ZNF280A, ZNF705D, ZNF716, ZSCAN10

Column: mmc6.xlsx-Table_S6-Table_S6_The_prognostic_pathway_regulatory_network_of_KIRC
Genes (2227): ABL1, ABLIM3, ACAP1, ACAP2, ACAP3, ACTN2, ACTR5, ACVR1, ACVR2A, ACVR2B, ACVRL1, ADA, ADAM10, ADAM17, ADCY1, ADCY10, ADGRB1, ADGRB2, ADGRF4, ADGRG4, ADGRG7, ADGRL2, ADGRL4, ADIPOQ, ADNP, ADNP2, ADORA1, ADORA2A, ADRB3, AEBP2, AFDN, AFF1, AFF4, AFP, AGAP2, AGAP3, AGAP4, AGAP6, AGER, AGK, AGO2, AGT, AGTR1, AHCTF1, AHR, AIFM2, AIFM3, AIRE, AJUBA, AKAP11, AKAP13, AKAP9, AKT1S1, AKT3, ALCAM, ALMS1, ALS2, AMER1, ANGPTL4, ANK2, ANKZF1, APBA3, APBB1, APBB1IP, APBB2, APC, APC2, APH1B, APLNR, APOA1, APOE, APP, APPL1, APPL2, AR, ARF1, ARF5, ARF6, ARFGAP1, ARFGAP3, ARFGEF1, ARFGEF2, ARFRP1, ARHGAP11A, ARHGAP12, ARHGAP18, ARHGAP19, ARHGAP20, ARHGAP21, ARHGAP22, ARHGAP23, ARHGAP27, ARHGAP29, ARHGAP31, ARHGAP33, ARHGAP35, ARHGAP36, ARHGAP39, ARHGAP4, ARHGAP42, ARHGAP5, ARHGAP6, ARHGAP9, ARHGEF1, ARHGEF10, ARHGEF12, ARHGEF15, ARHGEF17, ARHGEF19, ARHGEF3, ARHGEF39, ARHGEF9, ARID1A, ARID1B, ARID4A, ARID5B, ARL2BP, ARL5B, ARL8B, ARNT, ARNT2, ARR3, ARRB1, ARRB2, ASAH2, ASAH2B, ASAP1, ASAP2, ASB12, ASB15, ASB4, ASB7, ASCC1, ASCC2, ASCL2, ASF1A, ASF1B, ASGR2, ASH1L, ASIC2, ASIC3, ASIP, ASXL2, ATF1, ATF2, ATF5, ATF6, ATF7, ATF7IP, ATF7IP2, ATG10, ATOH7, ATP2A1, ATP2A2, ATP2C1, ATP8B1, ATRX, ATXN1, ATXN3, ATXN7, AURKA, AURKB, AVP, AVPR1A, AVPR2, AZI2, BABAM1, BABAM2, BAD, BAG4, BAIAP2L2, BARD1, BARX1, BARX2, BATF3, BAX, BAZ1B, BAZ2B, BBC3, BBX, BCAR3, BCKDK, BCL10, BCL2L1, BCL2L2, BCL6B, BCL9, BCLAF1, BCOR, BCORL1, BDP1, BID, BIRC3, BLNK, BLZF1, BMI1, BMP2, BMP4, BMP6, BMPR1A, BMPR2, BPTF, BRAF, BRCC3, BRD7, BRMS1L, BRPF1, BSG, BTG1, BTRC, BUB1B, BUD31, CA8, CACNB4, CALCRL, CALM1, CALR, CALY, CAMK1, CAMK2B, CAND1, CAND2, CAPN15, CAPN3, CAPS, CARD14, CARD19, CARHSP1, CASK, CASP7, CASP8, CASP8AP2, CASP9, CASZ1, CAV2, CBL, CBLC, CBX3, CBX4, CBX6, CBX8, CC2D1A, CCDC47, CCL15, CCL5, CCM2, CCNA2, CCNC, CCND3, CCNE1, CCNL2, CCNT1, CCR6, CCR8, CD164, CD19, CD2, CD24, CD2AP, CD34, CD59, CD7, CD70, CD74, CD79A, CDC42BPA, CDC42BPB, CDC42EP3, CDC42EP4, CDC50A, CDC5L, CDC73, CDH13, CDK12, CDK18, CDK4, CDK5, CDK5R1, CDK6, CDK7, CDK8, CDKN1B, CDKN2A, CDKN2AIP, CDKN2B, CDYL, CEBPA, CEBPB, CEBPZ, CELSR2, CELSR3, CENPK, CENPU, CERK, CERS2, CERS4, CERS6, CERT1, CGB3, CGGBP1, CHAF1A, CHAMP1, CHD4, CHD6, CHD7, CHD8, CHD9, CHEK1, CHEK2, CHL1, CHMP5, CHRDL1, CHRM3, CHRNA4, CHRNB1, CHRNB2, CHRNB4, CHUK, CHURC1, CIAO3, CIDEB, CILK1, CITED2, CKS1B, CLEC2D, CLEC7A, CLIC1, CLN3, CLNK, CLOCK, CLTC, CNGA3, CNIH4, CNKSR3, CNOT1, CNOT6, CNOT8, CNOT9, CNR2, CNTLN, CNTNAP3, COMMD7, COPRS, COPS5, CPS1, CRABP1, CREB1, CREB3L3, CREB3L4, CREB5, CREBBP, CREBL2, CREBRF, CRK, CRKL, CRTC3, CRY1, CRYAB, CSDE1, CSNK1A1L, CSNK1G1, CSNK1G2, CSNK1G3, CSRNP1, CSRNP3, CTBP2, CTCF, CTCFL, CTNNA1, CTNNAL1, CTNNB1, CTNND1, CTSH, CUL3, CXCL14, CXXC4, CYP24A1, CYP26A1, CYP26B1, CYSLTR1, CYTH3, DAB2IP, DACH1, DACH2, DACT1, DBNL, DBX2, DCDC2B, DCLK2, DCX, DDI2, DDIT3, DDIT4, DDIT4L, DDR2, DDX20, DDX3X, DDX5, DDX6, DEF8, DEK, DENND4A, DEPDC1B, DERL3, DFFA, DGKG, DGKH, DGKQ, DGKZ, DIABLO, DICER1, DIRAS1, DIXDC1, DLC1, DLX4, DMD, DNAJA1, DNAJC27, DNM2, DNMBP, DNMT3B, DNMT3L, DNTTIP2, DOCK1, DOK1, DOK3, DOK4, DPF2, DPYSL2, DPYSL5, DR1, DRAP1, DRD1, DRD4, DRG2, DST, DTX2, DTX4, DUSP16, DUSP21, DUSP6, DUSP9, DYRK1B, DYRK2, E2F1, E2F2, E2F4, E2F7, E4F1, EAF1, EBF1, EBI3, EBP, ECD, ECE1, ECEL1, EDA, EDF1, EDNRB, EED, EEF1D, EFNA1, EFNB3, EHMT1, EID1, EIF2AK2, EIF2AK4, EIF4EBP1, EIF4EBP2, ELAVL2, ELF1, ELF2, ELF5, ELK3, ELK4, ELL3, ELOA2, ELOB, ELOC, ELOF1, ELP1, EMSY, EMX1, EN2, ENDOG, ENPP1, ENY2, EP300, EPAS1, EPC1, EPC2, EPHA10, EPHA4, EPHB1, EPHB4, EPS15, EPS8, ERAS, ERBIN, ERC1, ERCC2, ERCC6, ERG, ERO1A, ESRRA, ETS1, ETS2, ETV2, ETV3, EVI5, EVL, EVX2, EYA1, EYA2, EYA3, EYA4, EZH2, F10, F2R, FAM120B, FAM13B, FANCA, FANCF, FANCG, FANCL, FASTK, FBXO11, FBXO6, FBXO8, FBXW11, FCGRT, FEN1, FEV, FEZ2, FGA, FGB, FGD5, FGF1, FGF12, FGF13, FGF23, FGF3, FGF8, FGFR1, FGFR4, FGG, FHIT, FHL2, FHL5, FIBP, FLI1, FLNB, FLT1, FLT3LG, FLT4, FOSB, FOSL2, FOXA1, FOXA3, FOXB1, FOXC1, FOXD4, FOXD4L6, FOXE3, FOXH1, FOXI2, FOXJ2, FOXJ3, FOXM1, FOXN2, FOXN3, FOXN4, FOXO1, FOXO3, FOXO4, FOXP3, FRAT2, FRS2, FRY, FRYL, FSTL3, FUBP1, FUBP3, FURIN, FYN, FZD3, FZD7, G3BP2, GAB1, GAB2, GABPA, GABPB1, GABRA2, GABRQ, GABRR3, GADD45B, GADD45G, GAL, GALR1, GAPVD1, GARNL3, GATA2, GATA3, GATA4, GATAD1, GATAD2B, GCGR, GCM1, GDF6, GDF7, GFRA1, GGCT, GHRL, GID4, GIPC1, GJA1, GLMP, GLP2R, GLRX2, GMEB1, GMFB, GNA11, GNA13, GNAI1, GNAI2, GNAI3, GNAQ, GNAT2, GNAZ, GNB1, GNB1L, GNG12, GNG2, GNG3, GNG5, GNG7, GOLPH3, GP6, GPBP1, GPBP1L1, GPC3, GPHN, GPR12, GPR143, GPR151, GPR152, GPR176, GPR19, GPR21, GPR3, GPR35, GPR37L1, GPR39, GPR45, GPR63, GPR75, GPRC5B, GPS1, GPX1, GRB10, GRIK3, GRIN3B, GRK6, GSN, GSPT1, GTF2A1, GTF2E2, GTF2H3, GTF2H4, GTF2I, GTF2IRD1, GTSE1, GUCY1A1, GUCY1A2, GUCY2D, H1-2, H1-3, H1-4, H2AC17, H2AX, H2BC11, H2BC12, H3C2, H4C11, H4C14, H4C2, H4C4, H4C5, H4C8, H4C9, HACD3, HAT1, HBP1, HBS1L, HCFC2, HDAC10, HDAC2, HDAC3, HDAC4, HDAC5, HDAC8, HDGF, HDX, HES6, HESX1, HGS, HHEX, HIF1A, HIF1AN, HINT1, HIP1, HIPK1, HIPK3, HIVEP1, HIVEP2, HLTF, HMBOX1, HMG20A, HMG20B, HMGB2, HMGN1, HMGXB4, HNRNPDL, HNRNPK, HOMER3, HOMEZ, HOXA13, HOXA3, HOXA7, HOXA9, HOXB13, HOXC11, HOXC13, HOXC4, HOXC5, HOXC6, HOXD8, HRAS, HSF1, HSF2, HSF4, HSP90AA1, HSP90AB1, HSPB1, HSPE1, HTATIP2, HTATSF1, HTR1A, HTR1B, HTR3A, HTT, ICAM1, ID2, IDE, IDH2, IFNAR1, IFNB1, IFNGR2, IFT27, IGF1R, IGF2R, IGHMBP2, IGSF1, IKBKE, IKZF5, IL10RB, IL12RB2, IL15, IL15RA, IL17RC, IL17RD, IL18R1, IL18RAP, IL1RAP, IL20RB, IL22RA1, IL27RA, IL6ST, ING4, INPP4B, INSL4, INSR, INSRR, INTS6, INVS, IPO7, IPO8, IQGAP1, IQGAP3, IQSEC1, IQSEC2, IRAK1BP1, IRAK2, IRAK3, IRF3, IRF4, IRF5, IRF6, IRF7, IRX4, IRX5, IRX6, ISX, ITGA1, ITGA2, ITGA2B, ITGA4, ITGA6, ITGA8, ITGA9, ITGAE, ITGAV, ITGB1, ITGB1BP1, ITGB7, ITLN1, ITPKA, ITPKB, ITSN2, JADE1, JAG2, JAK1, JAK3, JAZF1, JDP2, JMJD1C, JMY, JUP, KAT2A, KAT2B, KAT6A, KAT6B, KAT7, KAT8, KCNIP2, KCNIP3, KCTD1, KDM3B, KDM5A, KDM5B, KDM6A, KDR, KEAP1, KHDRBS1, KHDRBS2, KHDRBS3, KIDINS220, KIF13B, KIF26A, KIF5B, KISS1R, KIT, KITLG, KLF10, KLF11, KLF12, KLF13, KLF3, KLF4, KLF6, KLF7, KLF9, KLHL31, KLRK1, KMT5B, KMT5C, KRABD2, KRABD5, KRAS, KREMEN2, L3MBTL3, LANCL1, LAT, LATS1, LATS2, LBP, LBX2, LCOR, LCORL, LDB2, LECT2, LEF1, LEMD3, LEO1, LEPR, LGALS1, LGALS3BP, LGALS9, LHB, LHCGR, LHX1, LHX2, LHX4, LIFR, LIMK1, LMX1B, LPAR2, LPAR4, LPAR6, LPP, LPXN, LRCH4, LRP6, LRPPRC, LRRFIP1, LRRK1, LTB, LTB4R, LTB4R2, LTBR, LTK, LY6E, LZTFL1, LZTR1, MACF1, MADCAM1, MAF, MAFG, MAGI1, MAGI3, MAML2, MAML3, MAMLD1, MAP2K1, MAP2K2, MAP3K1, MAP3K14, MAP3K19, MAP3K20, MAP3K3, MAP3K4, MAP3K5, MAP3K7, MAP3K9, MAP4K1, MAP4K3, MAP4K5, MAPK1, MAPK10, MAPK14, MAPK15, MAPK4, MAPK8, MAPK8IP2, MAPK8IP3, MAPRE2, MAPRE3, MARK1, MAST1, MAZ, MBD3, MBIP, MC1R, MCC, MCHR2, MCL1, MCM3, MCM5, MCM7, MCTP1, MCTS1, MECOM, MECP2, MED1, MED10, MED11, MED12, MED12L, MED13, MED13L, MED15, MED17, MED20, MED21, MED22, MED23, MED25, MED28, MED6, MED8, MEF2A, MEF2B, MEF2C, MEF2D, MERTK, MESP1, MESP2, MFN2, MGA, MGLL, MIB1, MICAL1, MIDEAS, MIF, MIXL1, MKI67, MKLN1, MKNK1, MLLT3, MLNR, MLST8, MMS19, MNAT1, MNX1, MOAP1, MORC3, MORC4, MORF4L1, MOV10, MPP7, MRPL12, MRPL28, MRTFB, MS4A1, MS4A14, MS4A8, MSC, MSH2, MSH6, MSI2, MSN, MSRB2, MSS51, MSX2, MT1H, MTCH1, MTF1, MTSS1, MUSK, MUTYH, MXD3, MYBL1, MYBL2, MYCBP2, MYCN, MYH9, MYNN, MYO10, MYO18A, MYO6, MYO9A, MYPOP, MYT1, NAA15, NAB1, NACA, NACC2, NAT14, NCAM1, NCK1, NCLN, NCOA1, NCOA2, NCOA3, NCOA4, NCOA5, NCOA6, NCOA7, NCOR1, NDC80, NDEL1, NDRG2, NDST1, NDUFA13, NEDD4, NEDD9, NEK11, NEK4, NEO1, NEURL2, NEUROD2, NF1, NFAT5, NFATC3, NFE2L2, NFE2L3, NFIB, NFIC, NFKB1, NFKB2, NFX1, NFXL1, NFYA, NGEF, NHERF4, NKD1, NKD2, NKIRAS1, NKRF, NKX2-5, NME1-NME2, NME2, NMRAL1, NOAZFP, NOLC1, NONO, NOTCH1, NOTCH2, NPAS2, NPAT, NPBWR1, NPBWR2, NR0B2, NR1D2, NR1H3, NR1H4, NR1I2, NR1I3, NR2C1, NR2C2, NR2E3, NR2F2, NR2F6, NR3C1, NR3C2, NR4A1, NR5A2, NR6A1, NRAS, NRG3, NRIP1, NRL, NRXN1, NSMCE1, NT5C2, NTRK2, NTSR2, NUDT4, NUFIP1, NUP214, NUP98, OGFR, OLIG1, OLIG2, OPHN1, OPN1SW, OR10C1, OR10H4, OR11H4, OR12D2, OR13A1, OR13H1, OR1A1, OR1E2, OR1J4, OR1L8, OR2A4, OR2AE1, OR2AK2, OR2D3, OR2H1, OR2T11, OR3A2, OR4C13, OR4C6, OR4M2, OR51G1, OR52L1, OR52N2, OR5AK2, OR5L1, OR6A2, OR6T1, OR6V1, OR7G2, OR8D1, OR8K5, OR9G4, OTUD7B, OTX1, OXER1, OXGR1, OXSR1, OXT, P2RX4, P2RY1, P2RY11, P2RY13, P2RY6, P2RY8, PA2G4, PAFAH1B1, PAFAH1B2, PAG1, PAK2, PAK4, PARP15, PASK, PAWR, PBRM1, PBX1, PBX4, PCBD1, PCGF1, PCGF5, PCNA, PCP2, PCSK1N, PCSK6, PDCD4, PDCD6, PDCL, PDE10A, PDE11A, PDE1C, PDE2A, PDE3A, PDE4B, PDE7B, PDIA3, PDLIM1, PDPK1, PDPN, PDYN, PDZD8, PEG3, PFDN1, PFDN5, PFKFB1, PFN1, PGAP2, PHB2, PHF10, PHF2, PHF20, PHF6, PHLDA3, PI4KA, PIAS1, PIAS2, PICALM, PICK1, PIDD1, PIGU, PIK3C2A, PIK3C2B, PIK3C2G, PIK3C3, PIK3CA, PIK3R3, PIKFYVE, PILRB, PIM2, PIP4K2B, PIR, PITX1, PITX2, PKD2, PKN2, PKNOX1, PLA2G1B, PLAA, PLCB1, PLCB2, PLCD4, PLCG2, PLCL1, PLCL2, PLCXD1, PLCXD3, PLD1, PLD2, PLEK2, PLEKHG1, PLEKHG4, PLEKHG6, PLEKHM3, PLPP1, PLPP3, PLRG1, PLXNB1, PLXNB3, PLXND1, PMEPA1, PML, PMS2, PNOC, PNRC2, POLD1, POLR1G, POLR2A, POLR2I, POLR2L, POLR3K, POU2AF1, POU5F1, POU5F1B, POU5F2, PPARGC1A, PPFIA1, PPIE, PPM1A, PPM1L, PPP1CB, PPP1R12A, PPP1R12B, PPP1R13L, PPP1R15B, PPP1R16B, PPP1R1A, PPP1R2, PPP1R2B, PPP1R8, PPP2R2A, PPP2R2B, PPP2R2C, PPP2R5B, PPP2R5C, PPP2R5D, PPP2R5E, PPP3CB, PPP4C, PPP4R1, PQBP1, PRAME, PRDM10, PRDM12, PRDM14, PRDM16, PRDM2, PRDM5, PRDM8, PRDX1, PRDX2, PRDX4, PREB, PRKAA1, PRKAA2, PRKACB, PRKAR1A, PRKAR2A, PRKCE, PRKCG, PRKCH, PRKCSH, PRKD1, PRKD3, PRKDC, PRKG1, PRMT5, PRMT6, PRMT7, PROX1, PSD4, PSEN1, PSENEN, PSIP1, PSMC3, PSMC3IP, PSMD9, PSRC1, PTCH1, PTEN, PTGER1, PTGES2, PTK2, PTK2B, PTN, PTOV1, PTPN11, PTPN14, PTPRA, PTPRB, PTPRG, PTPRH, PTPRK, PTPRN, PTPRN2, PTPRZ1, PTTG1, PURA, PURB, PYCARD, PYGO2, QKI, RAB11A, RAB12, RAB14, RAB18, RAB20, RAB24, RAB26, RAB28, RAB30, RAB33B, RAB34, RAB36, RAB37, RAB3A, RAB3B, RAB3D, RAB40A, RAB40AL, RAB40C, RAB42, RAB4B, RAB5A, RAB5B, RAB5C, RAB6A, RABEP1, RABGAP1, RABGAP1L, RAC3, RAD51, RAD54L2, RAD9A, RALB, RALBP1, RALGAPA1, RALGAPA2, RALGAPB, RALGPS1, RALGPS2, RANBP1, RANBP2, RAP1GDS1, RAP2A, RAPGEF1, RAPGEF2, RAPGEF4, RAPGEF5, RAPGEFL1, RAPH1, RARB, RASA1, RASAL2, RASEF, RASGEF1B, RASGEF1C, RASGRF2, RASGRP3, RASIP1, RASSF3, RASSF4, RASSF7, RASSF8, RASSF9, RB1, RBBP8, RBCK1, RBFOX2, RBL1, RBL2, RBM15, RBM15B, RBM38, RBSN, RC3H1, RC3H2, RCAN1, RCAN2, RCAN3, RCBTB1, RCHY1, RCOR1, REL, RELB, REM2, REPS2, REST, RFC1, RFC4, RFX3, RFXANK, RGMB, RGS10, RGS12, RGS14, RGS17, RGS19, RGS20, RGS7BP, RHBDL1, RHBDL3, RHEBL1, RHOA, RHOBTB2, RHOD, RHOG, RHOT2, RHOU, RHOV, RHOXF2B, RHPN1, RIN1, RIN2, RIPK1, RIPPLY1, RLF, RLIM, RND2, RNF138, RNF141, RNF2, RNF20, RNF6, ROBO1, ROBO2, ROCK1, ROCK2, ROPN1L, ROR1, RORA, RP1, RP1L1, RPL7L1, RPS27L, RPS6KA1, RPS6KA2, RPS6KA5, RPS6KA6, RPS6KB1, RPS6KB2, RRAGC, RRAS, RRH, RSF1, RTF1, RTKN, RUNDC3A, RUNX1T1, RUVBL2, RXRA, RYBP, S100A1, S100A10, S100A11, S100A6, S1PR1, SALL2, SALL4, SAP130, SAP30, SAP30L, SARNP, SATB1, SAV1, SBNO2, SCAND1, SCML4, SCT, SCX, SCYL1, SEC14L2, SEC31A, SEL1L, SELE, SENP2, SERPINB9, SERTAD2, SET, SETBP1, SETD2, SETD7, SETDB1, SF1, SFMBT1, SFRP5, SFSWAP, SGK1, SGK2, SGSM3, SH2B2, SH2B3, SH3BP5, SH3GL1, SH3GL2, SH3RF1, SHANK2, SHARPIN, SHC1, SHOC2, SIK1, SIK2, SIM1, SIN3A, SIPA1L2, SIRT1, SIRT2, SIRT4, SIRT6, SIRT7, SIX2, SIX3, SKAP1, SKI, SKIL, SLC11A1, SLC12A2, SLC22A17, SLC2A4RG, SLC30A9, SLC44A2, SLK, SLTM, SMAD1, SMAD2, SMAD4, SMAD5, SMARCA1, SMARCA2, SMARCA5, SMARCAD1, SMARCAL1, SMARCC1, SMARCE1, SMC1A, SMC3, SMO, SMPD2, SMURF2, SNAI3, SNAPC1, SNAPC3, SNF8, SNIP1, SNW1, SNX6, SOCS1, SOCS4, SOCS5, SOCS6, SOCS7, SOD2, SOHLH1, SOHLH2, SORL1, SORT1, SOX12, SOX17, SOX21, SOX5, SOX8, SP2, SP3, SP4, SP5, SP6, SP8, SPA17, SPATA13, SPDEF, SPEN, SPI1, SPIB, SPOCK1, SPOP, SPRED1, SPRED2, SPRY2, SPRY3, SPRY4, SPSB2, SPTBN1, SQSTM1, SRA1, SRC, SREBF1, SREBF2, SRF, SRFBP1, SRSF3, SSBP4, SSTR1, SSTR5, SSX2, SSX3, SSX5, STAC3, STAG2, STAM, STARD13, STARD8, STAT2, STAT4, STAT5B, STAT6, STK24, STK36, STK38L, STMN3, STOML3, STRN, STRN3, STXBP4, STYXL1, SUCNR1, SUPT16H, SUPT3H, SUPT6H, SUPT7L, SUV39H1, SUZ12, TAAR1, TAB2, TAC1, TACR1, TADA3, TAF1, TAF10, TAF1B, TAF1L, TAF2, TAF3, TAF6L, TAF9B, TAOK1, TARBP1, TARBP2, TARDBP, TAS2R13, TAS2R16, TAS2R20, TAS2R9, TBC1D1, TBC1D13, TBC1D14, TBC1D15, TBC1D16, TBC1D19, TBC1D22B, TBC1D3B, TBC1D4, TBC1D5, TBC1D7, TBC1D8, TBC1D9, TBC1D9B, TBCK, TBL1X, TBL1XR1, TBL3, TBPL1, TBX10, TBX19, TBX20, TBX21, TBX22, TBX3, TBX6, TCEAL1, TCEAL2, TCEAL5, TCEAL6, TCF12, TCF4, TCF7L1, TEAD1, TEK, TERF2, TESC, TET2, TFAM, TFAP2A, TFAP2E, TFAP4, TFCP2, TFDP1, TFG, TG, TGFBR2, TGFBR3, TGFBRAP1, TGIF1, TGIF2, TGIF2LX, TGM2, TGS1, THAP1, THAP7, THBS1, THOP1, THRAP3, THRB, TIAM1, TICAM1, TICAM2, TIE1, TIFA, TIGD1, TIGD3, TIMM50, TIPIN, TIRAP, TLE4, TLK1, TLK2, TLR4, TLR9, TLX2, TMED1, TMEM229A, TMF1, TMOD2, TMPO, TMPRSS2, TMPRSS6, TMX1, TNFRSF10A, TNFRSF10D, TNFRSF14, TNFRSF18, TNFRSF25, TNFSF14, TNFSF15, TNFSF9, TNIP2, TNNI2, TONSL, TOP2A, TOP2B, TOPORS, TP53BP2, TP53TG5, TP73, TPD52L1, TPTE, TRADD, TRAF2, TRAF4, TRAF6, TRAIP, TRAK1, TRAK2, TRIB2, TRIB3, TRIM23, TRIM24, TRIM29, TRIM32, TRIM54, TRIM63, TRIO, TRIP11, TRIP13, TRIP6, TRPS1, TSC22D1, TSC22D2, TSC22D4, TSFM, TSHZ1, TSLIG1, TSPO, TTF1, TULP4, TUT7, TXNDC17, TXNIP, TYK2, TYMS, TYRO3, TYROBP, UACA, UBA52, UBE2C, UBE2D3, UBE2I, UBE3A, UBP1, UBR5, ULK2, UNC119, UNC13B, UNC5B, UNC5C, UNC5D, USF1, USF2, USP16, USP21, USP22, USP33, USP6NL, USP8, USP9X, UTS2R, VAC14, VAPA, VAX1, VENTX, VEZF1, VGLL4, VHL, VN1R4, VPS36, WASF2, WASL, WDR90, WNK1, WNK3, WNK4, WT1, WWP1, WWTR1, XPA, XPC, YAP1, YBX1, YBX2, YWHAB, YY1, ZAP70, ZBBX, ZBED4, ZBTB10, ZBTB14, ZBTB16, ZBTB2, ZBTB20, ZBTB21, ZBTB22, ZBTB26, ZBTB33, ZBTB34, ZBTB37, ZBTB39, ZBTB4, ZBTB40, ZBTB43, ZBTB44, ZBTB46, ZBTB48, ZBTB49, ZBTB5, ZBTB6, ZBTB8A, ZBTB9, ZC3H12C, ZC3H12D, ZC3H13, ZC3H14, ZC3H3, ZC3H7B, ZC3HAV1, ZC3HC1, ZCCHC14, ZCCHC2, ZCCHC8, ZCRB1, ZCWPW1, ZCWPW2, ZDBF2, ZDHHC12, ZDHHC13, ZDHHC15, ZDHHC19, ZDHHC2, ZDHHC20, ZDHHC21, ZDHHC22, ZDHHC24, ZDHHC3, ZDHHC8, ZEB1, ZEB2, ZFAND2A, ZFAND2B, ZFAND3, ZFHX3, ZFP1, ZFP28, ZFP3, ZFP37, ZFP69, ZFP82, ZFP91, ZFP92, ZFPL1, ZFPM1, ZFR, ZFX, ZFYVE1, ZFYVE16, ZFYVE26, ZFYVE27, ZFYVE9, ZGLP1, ZGPAT, ZHX1, ZIC2, ZIC5, ZIK1, ZIM2, ZKSCAN2, ZKSCAN3, ZKSCAN8, ZMAT3, ZMAT4, ZMAT5, ZMIZ1, ZMIZ2, ZMYND10, ZMYND11, ZMYND15, ZMYND19, ZNF106, ZNF112, ZNF114, ZNF132, ZNF133, ZNF134, ZNF136, ZNF14, ZNF146, ZNF148, ZNF154, ZNF17, ZNF18, ZNF180, ZNF184, ZNF189, ZNF195, ZNF197, ZNF200, ZNF205, ZNF212, ZNF227, ZNF23, ZNF230, ZNF235, ZNF236, ZNF24, ZNF25, ZNF254, ZNF256, ZNF26, ZNF260, ZNF268, ZNF275, ZNF276, ZNF280A, ZNF281, ZNF283, ZNF287, ZNF292, ZNF296, ZNF304, ZNF318, ZNF32, ZNF320, ZNF322, ZNF329, ZNF335, ZNF337, ZNF341, ZNF347, ZNF35, ZNF350, ZNF354A, ZNF358, ZNF365, ZNF366, ZNF367, ZNF37A, ZNF384, ZNF385A, ZNF391, ZNF394, ZNF398, ZNF404, ZNF407, ZNF408, ZNF41, ZNF410, ZNF416, ZNF418, ZNF420, ZNF423, ZNF425, ZNF426, ZNF430, ZNF436, ZNF440, ZNF441, ZNF442, ZNF444, ZNF445, ZNF446, ZNF45, ZNF451, ZNF460, ZNF462, ZNF470, ZNF473, ZNF483, ZNF484, ZNF485, ZNF488, ZNF497, ZNF501, ZNF502, ZNF507, ZNF510, ZNF511, ZNF513, ZNF516, ZNF517, ZNF518B, ZNF524, ZNF536, ZNF541, ZNF543, ZNF548, ZNF549, ZNF551, ZNF555, ZNF559, ZNF561, ZNF567, ZNF568, ZNF569, ZNF570, ZNF573, ZNF576, ZNF578, ZNF581, ZNF582, ZNF583, ZNF585A, ZNF585B, ZNF592, ZNF593, ZNF595, ZNF597, ZNF609, ZNF610, ZNF613, ZNF614, ZNF615, ZNF616, ZNF618, ZNF619, ZNF620, ZNF622, ZNF623, ZNF624, ZNF627, ZNF628, ZNF639, ZNF641, ZNF644, ZNF648, ZNF649, ZNF652, ZNF654, ZNF655, ZNF658, ZNF660, ZNF662, ZNF664, ZNF667, ZNF668, ZNF669, ZNF670, ZNF671, ZNF676, ZNF677, ZNF678, ZNF682, ZNF688, ZNF689, ZNF692, ZNF695, ZNF699, ZNF704, ZNF706, ZNF707, ZNF709, ZNF713, ZNF718, ZNF727, ZNF732, ZNF749, ZNF750, ZNF765, ZNF766, ZNF770, ZNF771, ZNF772, ZNF773, ZNF774, ZNF776, ZNF778, ZNF782, ZNF784, ZNF787, ZNF789, ZNF79, ZNF790, ZNF792, ZNF80, ZNF800, ZNF81, ZNF813, ZNF829, ZNF83, ZNF830, ZNF835, ZNF837, ZNF843, ZNF844, ZNF845, ZNF846, ZNF860, ZNF880, ZNF90, ZNF91, ZNF98, ZNFX1, ZNHIT1, ZNHIT2, ZNHIT6, ZRANB1, ZRANB3, ZRSR2, ZSCAN1, ZSCAN16, ZSCAN20, ZSCAN22, ZSCAN23, ZUP1, ZXDA, ZXDB, ZZEF1, ZZZ3
